Paper: PMC2689195
Source: Rummagene, which extracts columns of genes from supplementary tables. Genes are given as human symbols even where the study used another organism, and not in the table's order.

Column: 1471-2105-10-133-S2.xlsx-SDRF-Study-KDseries1-ParameterValue_target; 1471-2105-10-133-S2.xlsx-SDRF-Study-KDseries1-FactoreValue_siRNA_target
Caption: consisted of several steps, and its corresponding SDRF file became quite large (additional file **2**)  Additional file 2An SDRF file for FANTOM4 data. an SDRF file for the FANTOM4 data  Click here for file
Genes (30): IRX3 SP1 TCFL5 MYB CEBPG NFYA SREBF1 NFKB1 ZBTB18 E2F1 CBFB IRF8 EGR2 LMO2 GFI1 CEBPA YY1 FOXD1 UHRF1 CEBPD MYBL2 MXI1 RUNX1 CEBPB EGR1 FOXJ3 GATA2 SPI1 FOXP1 NRAS

Column: 1471-2105-10-133-S2.xlsx-SDRF-Study-KDseries2-ParameterValue_target; 1471-2105-10-133-S2.xlsx-SDRF-Study-KDseries2-FactorValue_siRNA_target
Genes (19): HOXA13 STAT1 BCL6 HOXA9 ID1 FLI1 HOXA10 SNAI1 FOSB TERT NFE2L1 SNAI3 TRIM28 IRF7 PTTG1 ZNF217 HOXA11 NOTCH1 CTCF
